Gene lists read by software from the paper's tables and supplementary files (Rummagene). Names were converted to human gene symbols, whatever the organism studied; row order is not kept.

Genes (18): AAGAB, ARF5, BSPRY, CHST7, CIART, CTNNB1, FADS2, HMGCL, IGF1R, KRTCAP3, NGRN, RBBP8NL, RFC2, SETDB2, SLC18B1, SLC20A2, ST6GALNAC5, ZNF165
Column: 13058_2019_Article_1159.nxml--Unnamed_0
Caption: The mid-chemo gene list from the NEO dataset (110**2**)  Comparison of pre- and on-treatment biomarkers for predicting response and outcome. Evaluation of the performance of the top 10 pre- and on-treatment genes identified for predicting pathological response in the NEO datasetNEOOn-treatmentAAGABZNF165KRTCAP3RFC2C20orf151ARF5BSPRYNGRNCHST7SLC18B1Pre-treatmentIGF1RCTNNB1SLC20A2HMGCLST6GALNAC5C1orf51SETDB2FADS2

Paper: PMC6570893
